Paper: PMC6733005
Source: Rummagene, which extracts columns of genes from supplementary tables. Genes are given as human symbols even where the study used another organism, and not in the table's order.

Column: ol-18-04-3501.nxml--MAGE_family_member
Caption: As presented in **Table IV**  Association between the MAGE family members and different Pietenpol subtypes of patients with breast cancerMAGEA5MAGEA8MAGEB4MAGEB6MAGEB18MAGEC3MAGED2MAGED3MAGED4MAGEE1MAGEE2MAGEF1MAGEH1MAGEL2
Genes (13): MAGEC3, MAGED2, MAGEL2, MAGEA8, MAGEE2, TRO, MAGEB6, MAGEH1, MAGEF1, MAGED4, MAGEB18, MAGEB4, MAGEE1
